Gene lists read by software from the paper's tables and supplementary files (Rummagene). Names were converted to human gene symbols, whatever the organism studied; row order is not kept.

Genes (2008): A1CF, AAK1, ABCF1, ABCG4, ABI2, ABI3BP, ABL2, ABTB2, ACACA, ACBD5, ACOX1, ACSL1, ACSL3, ACSL4, ACTG1, ACTR1A, ACTR2, ACVR1, ACVR2A, ACVR2B, ADAMTS1, ADAMTS18, ADAMTS5, ADAMTSL3, ADCY1, ADGRA2, ADGRB1, ADGRG2, ADGRL1, ADGRL2, ADIPOR2, ADNP2, ADORA2A, AEBP2, AFF1, AFF3, AFF4, AGAP3, AGFG1, AGFG2, AGK, AGO1, AGO2, AGO4, AGPAT3, AHCYL2, AHDC1, AHNAK2, AK4, AKAP11, AKAP12, AKAP6, AKNA, AKT3, ALAD, ALOX12, ALX4, AMER1, AMIGO3, AMMECR1, AMMECR1L, AMOT, AMOTL1, ANGEL1, ANK3, ANKIB1, ANKRD12, ANKRD13B, ANKRD33B, ANKRD34A, ANKRD34C, ANKRD40, ANKRD50, ANKS1A, ANLN, ANO1, ANO3, ANO4, ANTXR1, AP1AR, AP1S3, AP2A1, APAF1, APBA1, APC, APLN, APP, APPBP2, APPL1, AQP11, ARAP2, AREL1, ARFGAP2, ARHGAP20, ARHGAP24, ARHGAP26, ARHGAP29, ARHGAP32, ARHGAP35, ARHGAP42, ARHGAP44, ARHGAP5, ARHGDIA, ARHGEF3, ARHGEF33, ARHGEF9, ARID4B, ARK2C, ARK2N, ARL1, ARL10, ARL2, ARL3, ARL5B, ARMC8, ARMCX2, ARMH3, ARPP19, ARPP21, ARX, ASAP2, ASB7, ASH1L, ASNSD1, ASPH, ASPHD2, ASPNAT, ASXL2, ATAD5, ATF7IP2, ATG13, ATG14, ATG9A, ATP13A3, ATP1B1, ATP1B4, ATP2A2, ATP2B2, ATP2B3, ATP6V0A2, ATP6V1B2, ATP7A, ATRN, ATRX, ATXN1L, ATXN2, ATXN7L1, ATXN7L2, ATXN7L3, ATXN7L3B, AXIN2, AZIN1, B3GNT2, B4GALT1, BACE1, BACH2, BAG4, BAG5, BAIAP2, BASP1, BAZ1B, BAZ2A, BCL11A, BCL11B, BCL2, BCL2L11, BCL2L2, BCL7A, BCL9L, BCLAF3, BCR, BDNF, BFAR, BHLHE40, BHLHE41, BICDL1, BICRAL, BIRC6, BIVM, BMPR1A, BMPR1B, BMPR2, BNC1, BNC2, BORCS6, BPIFA1, BPTF, BRF2, BRK1, BSDC1, BTAF1, BTBD1, BTBD7, BTF3L4, BTG1, BTG2, BTLA, BTRC, C11orf58, C11orf68, C12orf76, C1QL3, C1orf21, C1orf226, C2orf42, C2orf72, C5orf63, C8orf44-SGK3, C8orf58, CAB39, CACNA1C, CACNA1E, CACNB1, CACNB2, CACUL1, CADPS2, CALM1, CALM2, CALU, CAMKV, CAMSAP1, CAMTA1, CAPN6, CAPRIN1, CAPZA2, CARD10, CARM1, CARMIL3, CASD1, CASK, CASKIN1, CASP8AP2, CASR, CASZ1, CBFA2T3, CBL, CBX2, CBX4, CBX5, CC2D1B, CCAR2, CCDC126, CCDC178, CCDC28A, CCDC30, CCDC6, CCDC85A, CCDC85C, CCDC88C, CCN4, CCNA2, CCND1, CCND2, CCND3, CCNE1, CCNJL, CCNK, CCNT2, CCNY, CCNYL1, CD163, CD164, CD28, CD2AP, CD44, CD69, CDC14B, CDC23, CDC25A, CDC25B, CDC27, CDC37L1, CDC42, CDC42BPA, CDC42EP2, CDC42SE2, CDC73, CDCA4, CDCA7L, CDK12, CDK17, CDK5R1, CDK6, CDS2, CDV3, CEBPA, CELF2, CEP350, CEP41, CEP68, CEP76, CEP85, CEP85L, CERT1, CFAP45, CFTR, CGGBP1, CHAC1, CHD2, CHD4, CHD5, CHD6, CHD7, CHD9, CHEK1, CHIC1, CHMP1B, CHORDC1, CHRNE, CHTOP, CILK1, CLASP1, CLCF1, CLCN4, CLCN5, CLDN1, CLDN11, CLDN12, CLDN18, CLDN2, CLEC16A, CLIP3, CLOCK, CLSPN, CMC4, CMPK1, CMTM4, CNBP, CNIH2, CNIH3, CNKSR2, CNKSR3, CNN1, CNNM2, CNNM4, CNOT1, CNOT2, CNOT6L, CNTNAP1, COBLL1, COG5, COL11A1, COL12A1, COL1A2, COL24A1, COP1, COPS2, COPS7A, COPS7B, CORO1C, CPD, CPEB2, CPEB3, CPEB4, CPNE2, CPSF6, CRACD, CRACR2B, CRAMP1, CREB1, CREB5, CREBBP, CREBRF, CREBZF, CRIM1, CRISPLD1, CRK, CRKL, CRTC3, CSDE1, CSMD1, CSRNP1, CSRNP2, CSRNP3, CTBP2, CTDSP2, CTDSPL, CTIF, CTNNA2, CTNNB1, CTNNBIP1, CTU2, CUL1, CUL2, CUL3, CUL5, CUX2, CWC22, CX3CL1, CXCL10, CYB561A3, CYFIP1, CYLD, CYP26B1, DACH1, DAG1, DAGLA, DCAF10, DCAF12, DCAF5, DCAF7, DCAF8, DCBLD2, DCC, DCLK1, DCLK3, DCP1A, DCTN5, DCUN1D3, DCUN1D4, DCUN1D5, DDX3X, DDX3Y, DDX54, DDX6, DEDD, DEF8, DEK, DENND1B, DENND2B, DENND2C, DENND4A, DENND4C, DENND6A, DESI1, DESI2, DGKD, DHDDS, DHTKD1, DHX40, DIAPH1, DICER1, DIO2, DIP2C, DIXDC1, DKK3, DLC1, DLGAP2, DLL1, DLL4, DLST, DLX2, DMTF1, DMTN, DMXL2, DNAJA2, DNAJB4, DNAJC16, DNAL1, DNALI1, DOLPP1, DPH6, DPY19L4, DRD1, DRP2, DSEL, DVL2, DYNC1LI2, DYRK1A, DYRK1B, DYRK2, DZIP1, E2F3, E2F7, EBF1, EBF3, EDA, EDAR, EEA1, EEIG1, EFCAB14, EFNA5, EFNB1, EFNB2, EGLN1, EGLN2, EGR3, EIF1, EIF2B5, EIF3A, EIF4A1, EIF4B, EIF4E, EIF4G2, EIF4G3, EIF5A2, ELAVL1, ELF2, ELK4, ELL, ELL2, ELMO2, ELMOD1, ELOVL2, ELOVL7, EMC4, EML1, EML6, EMP2, EMSY, EMX1, EN1, EN2, ENAH, ENO4, ENTPD7, ENTREP3, EPB41, EPB41L1, EPB41L4B, EPDR1, EPHA1, EPHA7, EPHB4, EPS8, ERBB4, ERC2, ERCC4, ERF, ERG28, ERLIN2, ESPN, ESR1, ESRP1, ESRP2, ESRRA, ESRRG, ETF1, ETFRF1, ETNK1, ETS1, ETS2, ETV1, EVI2A, EVI5, EXO1, EXOC3L2, EXOC5, EXTL3, EYA1, EYA4, EZH1, F3, FA2H, FADS6, FAM107B, FAM110C, FAM117A, FAM133B, FAM135A, FAM168B, FAM199X, FAM219A, FAM222A, FAM43A, FAM76B, FAM81A, FAM91A1, FASN, FAT4, FBXL20, FBXO10, FBXO17, FBXO21, FBXO27, FBXO33, FBXO40, FBXO45, FBXW7, FCHSD1, FCHSD2, FERMT2, FEZF1, FGF1, FGF18, FGF2, FGF7, FGF9, FGFR1, FGFR2, FGFR3, FHDC1, FHIP2A, FIGNL2, FILIP1L, FKBP1A, FKBP5, FLRT3, FLT3, FMNL2, FMNL3, FNBP4, FNDC3B, FNIP1, FNIP2, FNTA, FOSL1, FOXF2, FOXJ3, FOXK1, FOXN2, FOXO1, FOXP2, FRMD4A, FRMD4B, FRS2, FRY, FRYL, FSCN1, FSD1, FUBP1, FURIN, FYRD1, FYTTD1, FZD10, FZD3, FZD4, FZD5, FZD6, FZD8, G0S2, G2E3, GABARAPL1, GABPA, GABRB3, GABRE, GABRG1, GAD1, GALNT1, GALNT13, GALNT7, GAN, GAREM1, GAS1, GAS2, GATAD2A, GATAD2B, GCC2, GDAP2, GDF11, GFAP, GFPT1, GFRA1, GGA3, GHR, GIGYF1, GIGYF2, GIN1, GIT1, GLCE, GLS2, GLT1D1, GLUD1, GNA12, GNA13, GNAI3, GNB4, GOLGA1, GOLGA2, GOLT1B, GORASP2, GPAT4, GPATCH8, GPC1, GPC6, GPN1, GPR153, GPR158, GPR63, GPR88, GRAMD2B, GRAMD4, GRB10, GREB1, GRHL1, GRHL3, GRIA1, GRIN1, GRIN3A, GRIP2, GRK2, GRK3, GRM1, GRM5, GRM7, GRM8, GSE1, GSK3B, GSTCD, GTF2E1, GTF2H5, GTF2I, GTPBP1, GULP1, HAPSTR1, HAS2, HBP1, HCN1, HCN4, HDAC4, HDGF, HEATR5A, HECTD1, HECTD4, HELZ, HEPHL1, HERC2, HES1, HES7, HIC1, HIGD1A, HIPK1, HIPK2, HIVEP1, HIVEP2, HMBOX1, HMGA1, HMGA2, HMGB1, HMGB2, HMGCR, HMGN2, HMGXB4, HNRNPA1, HNRNPA2B1, HNRNPD, HNRNPH2, HNRNPR, HOOK3, HOXA1, HOXA10, HOXA3, HOXA9, HOXC11, HOXC13, HOXC8, HPCAL4, HPSE2, HR, HS2ST1, HS3ST2, HS3ST3B1, HSDL2, HSPA13, HSPA4L, HSPG2, HTR2A, HTR2C, HTR4, HTRA2, HYCC1, ICE1, ICMT, ID1, ID2, ID4, IDH3A, IER5, IER5L, IGF1, IGF1R, IGF2R, IHH, IKBKB, IKZF2, IKZF4, IL10RA, IL15, IL15RA, IL2RB, IL36RN, ILDR2, IMPACT, INO80D, INSIG1, INSM1, INSR, INSYN2A, INTS6, IP6K1, IPO7, IPO9, IPPK, IQSEC1, IQSEC2, IRAK2, IREB2, IRF2BP1, IRF2BP2, IRF2BPL, IRF4, IRS1, IRS2, ISLR, ISOC1, ISY1-RAB43, ITCH, ITFG1, ITGA10, ITGA2, ITGA3, ITGA6, ITGAV, ITM2C, JADE2, JAG1, JAG2, JARID2, JPH1, JPH3, JUP, KALRN, KANK1, KANSL1, KANSL2, KAT6A, KAT6B, KATNAL1, KATNB1, KBTBD2, KBTBD4, KBTBD8, KCNA4, KCNAB1, KCNC4, KCNE3, KCNE4, KCNH1, KCNH5, KCNJ11, KCNJ2, KCNJ3, KCNK10, KCNK15, KCNN4, KCNQ3, KCNQ5, KCTD1, KCTD12, KCTD15, KCTD8, KDM5B, KDM6A, KDM6B, KDM7A, KDR, KDSR, KHDRBS1, KHNYN, KIAA0408, KIAA1217, KIAA1549, KIF11, KIF1B, KIF1C, KIF21A, KIF23, KIF2A, KIF3B, KIF5A, KIF5C, KIN, KL, KLC2, KLF12, KLF3, KLF4, KLF5, KLF6, KLHDC8B, KLHL15, KLHL18, KMT2A, KMT2C, KMT5B, KPNA1, KPNA3, KPNA4, KPNA6, KRAS, KRTAP11-1, KRTAP4-4, KSR1, KY, LAMC1, LAMP2, LAMTOR3, LARGE2, LARP1, LARP4, LARP4B, LATS2, LCA5, LCOR, LCORL, LDLRAD4, LDOC1, LEF1, LGR4, LHFPL4, LIMS1, LIN28A, LIN54, LIN7C, LIN9, LIPE, LIPG, LITAF, LMAN2L, LMO3, LMO4, LMOD1, LMTK1, LPP, LRFN1, LRIG1, LRIG2, LRP1B, LRP2, LRP6, LRRC1, LRRC15, LRRC4, LRRC58, LRRC7, LRRC8B, LRRFIP2, LRRK1, LRRN3, LRRTM4, LSM11, LSM14A, LTN1, LURAP1, LURAP1L, LUZP1, LY6E, LYPLA2, LYSMD3, LZTS2, M6PR, MAFB, MAFG, MAFK, MAGI1, MAK, MALT1, MAMSTR, MAP1A, MAP2K1, MAP2K4, MAP3K13, MAP3K2, MAP3K20, MAP3K4, MAP3K9, MAP4, MAP7, MAPK1IP1L, MAPRE1, MAPRE2, MARCHF1, MARCHF4, MARCHF5, MARCHF6, MARCKS, MARK1, MATN2, MAVS, MBD1, MBNL1, MBNL2, MCC, MCF2L, MEAF6, MED1, MED13, MED13L, MED14, MED26, MED6, MEF2C, MEIS1, MEIS2, MEOX2, MEX3B, MGAT4A, MIB1, MID2, MIDEAS, MIER1, MIGA1, MIMS2, MINDY2, MINK1, MIPOL1, MITF, MKNK1, MLH3, MLLT10, MLLT6, MMAB, MMD, MMGT1, MMP24, MN1, MNT, MNX1, MOB3B, MOB4, MOCS1, MON1B, MOSMO, MPHOSPH9, MRAS, MSANTD2, MSL1, MSL2, MSRB3, MTCL3, MTF1, MTFR1L, MTMR12, MTMR3, MTMR4, MTOR, MTX3, MYADM, MYB, MYBL1, MYCBP, MYCBP2, MYCN, MYH10, MYH9, MYLK, MYLK3, MYLK4, MYO1C, MYO5A, MYRIP, MYT1L, N4BP1, N4BP2, NAA15, NAA25, NACC2, NAMPT, NAP1L5, NAPEPLD, NAPG, NASP, NAV1, NBEA, NBR1, NCKIPSD, NCOR2, NCS1, NDEL1, NDFIP1, NDOR1, NDP, NDUFAB1, NEBL, NECTIN1, NECTIN2, NEURL1B, NEUROD1, NEUROG2, NEXMIF, NF1, NFASC, NFAT5, NFATC3, NFE2L1, NFIA, NFIB, NFIC, NFKBIA, NFRKB, NFS1, NFYB, NHLH2, NHLRC2, NHS, NIPBL, NISCH, NKD1, NKRF, NKTR, NKX2-8, NLGN1, NLK, NLRX1, NMNAT2, NOC3L, NOL4L, NOS1, NOTCH2, NOTCH3, NOX4, NPAS3, NPR3, NR2C2, NR2F2, NR3C1, NR4A2, NR5A2, NRARP, NRF1, NRG1, NRP2, NRXN1, NSD1, NSG1, NT5C2, NTN4, NUAK1, NUCB1, NUCKS1, NUDT4, NUFIP2, NUP160, NUP210, NUP50, NXF1, NXPE3, NXPH1, NYNRIN, OCRL, ODAPH, OGT, OMG, ONECUT2, OPA1, ORC2, ORC4, OSBPL3, OSCP1, OSTM1, OTOGL, OTUD1, OTUD3, OTUD4, OTX1, P3H2, PABIR1, PABIR2, PAFAH1B1, PAFAH1B2, PAG1, PAK2, PAK5, PAM, PAN3, PANK1, PAPOLA, PAPOLG, PAPPA, PAQR3, PARD6B, PARM1, PATL1, PAX2, PAX7, PBX1, PBX3, PCBP4, PCDH17, PCDH19, PCDH7, PCDH8, PCDH9, PCDHA1, PCDHA10, PCDHA11, PCDHA12, PCDHA13, PCDHA2, PCDHA3, PCDHA4, PCDHA5, PCDHA6, PCDHA7, PCDHA8, PCDHA9, PCDHAC1, PCDHAC2, PCGF3, PCGF5, PCM1, PCMT1, PCSK2, PCYOX1, PDAP1, PDCD11, PDCD4, PDCD6IP, PDE10A, PDE7B, PDIA6, PDIK1L, PDK3, PDK4, PDPR, PDS5A, PDS5B, PEDS1-UBE2V1, PELI2, PEX13, PEX5, PFKFB3, PFKFB4, PGM2L1, PHACTR2, PHACTR4, PHC3, PHF19, PHF2, PHF20, PHF21A, PHIP, PHKA1, PHLDA3, PHLPP2, PI15, PI4K2B, PI4KB, PIAS1, PID1, PIEZO1, PIK3C2A, PIK3R1, PIM1, PIM3, PIP4K2C, PIP4P1, PIP4P2, PISD, PKDCC, PKIA, PLA2G15, PLAG1, PLAGL1, PLCD1, PLEKHA1, PLEKHA5, PLEKHA6, PLEKHH1, PLPP1, PLPP3, PLRG1, PLSCR4, PLXNA2, PLXNA4, PLXNB1, PM20D2, PMM1, PNISR, PNN, PNPLA6, PNRC1, PNRC2, PODXL, POLR3F, POM121, POM121C, POP4, POU2F1, POU4F1, PPARGC1B, PPFIA1, PPFIA2, PPFIA3, PPIH, PPIL4, PPM1A, PPM1D, PPM1E, PPM1H, PPM1K, PPP1CB, PPP1R10, PPP1R11, PPP1R14C, PPP1R2, PPP1R21, PPP1R3F, PPP2R1A, PPP2R2C, PPP2R5C, PPP3CA, PPP4R3B, PPP6C, PPP6R2, PPT2, PRDM12, PRDM4, PRELP, PRICKLE2, PRKAA1, PRKAB2, PRKAR2A, PRKCD, PRKCE, PRKG1, PRPF38A, PRPS2, PRR11, PRR12, PRRC2A, PRRC2C, PRSS12, PRTG, PSIP1, PSKH1, PSMD7, PSME3, PTBP3, PTCH1, PTCH2, PTGFR, PTGR3, PTH, PTHLH, PTMS, PTP4A1, PTPN3, PTPRD, PTPRE, PTPRJ, PTPRM, PTPRR, PUF60, PURA, PURB, PURG, PWWP2B, PYM1, QKI, QTMAN, R3HDM1, R3HDM2, RAB11B, RAB11FIP2, RAB11FIP5, RAB1B, RAB2A, RAB33A, RAB39B, RAB3D, RAB40B, RAB43, RAB4B, RAB6B, RAB8B, RAB9A, RAB9B, RABGAP1, RAD23B, RAD9A, RAF1, RALGPS1, RANBP3, RAP1GDS1, RAP2C, RAPGEF1, RAPGEF2, RAPGEF5, RAPGEFL1, RARB, RASGEF1A, RASGEF1B, RASL12, RASSF2, RASSF5, RASSF8, RAVER2, RBBP4, RBBP6, RBFOX2, RBM12, RBM12B, RBM20, RBM24, RBM5, RBM6, RBMS1, RBMS3, RBPJ, RBSN, RCAN2, RCOR3, RECK, RELN, RELT, RETREG2, RETREG3, REV3L, REXO1, RFLNB, RFX1, RGMA, RHOBTB2, RIC1, RIC8A, RICTOR, RIF1, RIMKLB, RIMS3, RIPOR2, RLIM, RMND5A, RNF111, RNF114, RNF125, RNF13, RNF138, RNF144A, RNF144B, RNF149, RNF183, RNF19A, RNF2, RNF213, RNF216, RNF217, RNF24, RNF40, RNF41, RNF43, ROCK2, RORA, RPL22, RPL36A-HNRNPH2, RPRD1A, RPRD1B, RPRD2, RPS6KA3, RPS6KA6, RRAGD, RRAS2, RREB1, RRM2, RRN3, RRP15, RS1, RSBN1, RSPO3, RSRP1, RTF1, RTL3, RTN4, RUBCN, RUNDC3B, RUNX1T1, RYBP, SALL1, SALL4, SAMD12, SAMD4A, SATB1, SBF2, SBNO1, SCAF11, SCAF8, SCAI, SCAMP1, SCARB2, SCMH1, SCN3A, SCN4B, SCN8A, SCOC, SEH1L, SEL1L3, SELE, SELENOI, SEMA3A, SEMA3D, SEMA5B, SEMA6D, SENP5, SENP6, SEPHS1, SEPTIN11, SEPTIN9, SERBP1, SESN1, SESN2, SESTD1, SETD1B, SETD3, SETD6, SETDB2, SETX, SEZ6L, SFRP2, SFTPB, SFXN1, SFXN3, SGCD, SGK1, SGK3, SGTB, SH2B3, SH2D2A, SH3BGRL2, SH3GL2, SHANK2, SHOC2, SHOX2, SHROOM3, SHROOM4, SIAH1, SIDT1, SIDT2, SIK2, SIK3, SINHCAF, SIPA1L2, SIRPA, SIRT4, SIX4, SIX6, SKI, SKIL, SLAIN2, SLC11A2, SLC12A2, SLC13A3, SLC17A5, SLC18A2, SLC1A2, SLC20A2, SLC22A17, SLC23A2, SLC24A1, SLC24A3, SLC25A22, SLC25A43, SLC2A13, SLC2A14, SLC2A3, SLC30A4, SLC34A2, SLC35A4, SLC35A5, SLC35B2, SLC35G1, SLC36A1, SLC38A1, SLC39A10, SLC39A9, SLC41A2, SLC43A1, SLC44A1, SLC4A4, SLC4A7, SLC4A8, SLC5A3, SLC6A17, SLC6A4, SLC6A8, SLC71A2, SLC7A1, SLC7A2, SLC9A6, SLC9A8, SLCO2B1, SLITRK4, SLITRK6, SLMAP, SMAD3, SMAD4, SMAD5, SMAD7, SMAP2, SMARCA4, SMARCA5, SMARCAD1, SMARCB1, SMARCD1, SMO, SMOC1, SMPD1, SMURF1, SMURF2, SMYD4, SMYD5, SNAI1, SNCA, SNCG, SNRK, SNRNP40, SNTB2, SNX1, SNX13, SNX16, SNX27, SNX29, SNX33, SNX9, SOBP, SOCS5, SOCS6, SON, SORBS1, SORL1, SORT1, SOS1, SOS2, SOWAHC, SOX11, SOX2, SOX4, SOX5, SOX6, SOX9, SP1, SP2, SP5, SP8, SPAG7, SPAST, SPEN, SPOCK3, SPPL3, SPRED1, SPRY1, SPRY3, SPRY4, SPRYD3, SPSB4, SPTBN2, SPTLC1, SPTSSA, SPTY2D1, SRGAP2, SRP72, SRPK1, SRPRA, SRSF1, SRSF10, SSH2, SSR1, ST18, ST6GAL2, ST6GALNAC3, ST6GALNAC4, ST8SIA2, ST8SIA3, STARD13, STIM1, STK24, STK33, STK38, STK38L, STK40, STOX2, STRADB, STRBP, STRN, STX12, STX16, STX17, STX1A, STXBP1, STXBP3, STXBP5, STXBP5L, STYX, SUCO, SUMO3, SUN1, SUPT16H, SUSD6, SUZ12, SVEP1, SWAP70, SYDE1, SYDE2, SYF2, SYNCRIP, SYNDIG1, SYNGR3, SYNJ1, SYNRG, SYPL1, SYS1, SYT10, SYT11, SYT3, SYT4, SYTL2, SYVN1, TAB3, TACC1, TAF15, TAF4B, TAF7L, TAFA5, TANC2, TAOK1, TARBP2, TASOR, TASP1, TBC1D15, TBC1D20, TBC1D2B, TBC1D4, TBC1D9, TBL1XR1, TBP, TBPL1, TCAIM, TCERG1L, TCF3, TEAD1, TENM1, TENM2, TENT5A, TET3, TEX19, TFAP2B, TFAP2D, TFAP4, TFCP2L1, TFDP2, TFEC, TGFB3, TGFBR1, TGFBR3, TGIF2, THAP12, THAP2, THRB, THUMPD1, TIAL1, TIMM10B, TLCD2, TLCD4, TLE1, TLE4, TLK1, TLL1, TLN2, TM4SF1, TM7SF3, TMC7, TMCC1, TMED7, TMEM100, TMEM121B, TMEM135, TMEM154, TMEM168, TMEM170B, TMEM184C, TMEM245, TMEM248, TMEM250, TMEM255A, TMEM259, TMEM260, TMEM33, TMEM39A, TMEM41B, TMEM68, TMEM74B, TMEM87A, TMEM87B, TNFAIP1, TNFSF13B, TNFSF9, TNPO1, TNRC6A, TNRC6B, TNS3, TOMM20, TPPP3, TRAF3, TRAF6, TRAK1, TRAM1, TRANK1, TRERF1, TRIB1, TRIB2, TRIM2, TRIM35, TRIM36, TRIM37, TRIM63, TRIM66, TRIO, TRIP10, TRIP11, TRPC4, TRPM7, TSC1, TSC22D3, TSHZ2, TSHZ3, TSPAN5, TSPAN9, TSPYL2, TTC14, TTC39A, TTL, TUBA1A, TVP23B, TWIST1, TXLNG, TXN2, TXNDC5, TXNIP, TXNRD3, TYRO3, U2SURP, UBAP1, UBAP2L, UBE2E2, UBE2F, UBE2H, UBE2J1, UBE2Q1, UBE2V1, UBE2W, UBE3A, UBE4A, UBE4B, UBFD1, UBL3, UBN1, UBN2, UBQLNL, UBR1, UBR3, UBR5, UBTD2, UBXN10, UBXN2B, UBXN7, UCP2, UHMK1, UNC119B, UNC13A, UNC5B, UNC5C, UNC80, UNG, UQCC1, USF3, USP12, USP14, USP15, USP19, USP2, USP24, USP25, USP3, USP31, USP34, USP42, USP46, USP6, USP7, USP9X, UTP25, UTRN, VAMP1, VAMP7, VAMP8, VAPA, VAPB, VASH2, VAT1, VAV2, VBP1, VCL, VCPIP1, VEGFA, VEGFD, VEZF1, VIRMA, VMA21, VPS13B, VPS26C, VPS33B, VPS37A, VPS37C, VPS4A, VSIR, VTI1A, WAC, WAPL, WASF3, WASL, WBP11, WDR26, WDR47, WDR82, WDTC1, WEE1, WIPI1, WIPI2, WNK1, WNK3, WNT3A, WNT4, WNT5A, WNT5B, WNT7A, WSB1, WSCD1, WWC1, WWC2, WWC3, WWP1, XIAP, XPO1, XPO4, XPO7, XPR1, YAP1, YES1, YIPF6, YOD1, YPEL1, YRDC, YTHDC1, YTHDF1, YWHAH, YWHAQ, YY1, ZBTB18, ZBTB22, ZBTB33, ZBTB34, ZBTB38, ZBTB39, ZBTB41, ZBTB43, ZBTB44, ZBTB46, ZBTB49, ZBTB5, ZBTB7A, ZBTB9, ZC2HC1A, ZC3H11A, ZC3H12B, ZC3H4, ZC3H6, ZCCHC2, ZCCHC3, ZDHHC14, ZDHHC2, ZDHHC22, ZDHHC23, ZER1, ZFAND3, ZFAND5, ZFHX3, ZFHX4, ZFPM2, ZFYVE21, ZHX3, ZIC1, ZKSCAN1, ZMAT3, ZMIZ1, ZMYM2, ZMYM3, ZMYM6, ZMYND11, ZNF148, ZNF197, ZNF236, ZNF275, ZNF292, ZNF362, ZNF367, ZNF384, ZNF423, ZNF436, ZNF449, ZNF518A, ZNF518B, ZNF521, ZNF532, ZNF592, ZNF609, ZNF622, ZNF629, ZNF652, ZNF654, ZNF691, ZNF697, ZNF740, ZNF831, ZNRF2, ZNRF3, ZSWIM3, ZSWIM4, ZYX, ZZEF1
Column: medi-95-e4321-s001.xls-miRNA_Target-miRNA_Target

Genes (18): ANKRD30A, APOB, CACNA1B, CSMD2, F5, FAT3, FLG, FRAS1, HYDIN, LAMA3, MUC16, MUC4, MXRA5, OBSCN, RYR1, TP53, TTN, USH2A
Column: medi-95-e4321-s001.xls-Gene_mutation-Gene

Genes (473): A2ML1, ACBD3, ACE2, ACKR1, ACSL1, ADAMDEC1, ADAMTS4, ADAMTS5, ADAMTSL3, ADORA1, AIM2, ALDH1A3, ALDH9A1, ALOX5AP, ANK3, ANKRD45, AOAH, APOBEC3A, APP, AQP5, ARHGAP30, ARHGEF9, ARL5B, ATP13A4, ATP13A5, ATP1B1, AZGP1, B3GALNT1, BBOX1, BCL11A, BCL2L14, BCL6, BGN, BICRAL, BMPR2, BNIPL, BPI, BTG1, BTLA, C11orf16, C19orf18, C1QA, C1QB, C1orf116, C1orf198, C1orf54, C5AR1, CA3, CACNA1E, CALCB, CALM2, CALML5, CAMP, CAPN6, CASK, CCDC178, CCDC3, CCDC6, CCDC85A, CCL11, CCL18, CCL5, CCL7, CCL8, CCN4, CCR7, CD163, CD244, CD48, CD79A, CD80, CD84, CD86, CD93, CDC37L1, CDC42SE1, CEACAM19, CEBPE, CFH, CGN, CHI3L1, CHI3L2, CHIT1, CHMP4C, CIART, CIITA, CLCN4, CLDN4, CLDN8, CLEC4E, CLEC7A, CLRN3, CNKSR3, COL11A1, COL12A1, COL1A2, COL22A1, COL8A2, CPA3, CREB3L4, CRISPLD1, CRTAM, CST7, CTBP2, CTHRC1, CTSK, CTSS, CX3CL1, CXCL10, CYB5R2, CYLD, CYP7B1, DACH1, DAPP1, DENND1B, DENND2B, DENND2D, DHTKD1, DIO2, DLL4, DNAAF11, DNAJC5B, DNM3, DOK2, DPT, DUSP23, EBF3, ECHDC3, EFNA1, EFNA4, EFNB2, EHF, ELF3, ELF5, EN1, ENPP2, ENTPD7, ERICH5, ESRRG, F11R, FABP4, FABP5, FAM110B, FASLG, FBXO32, FCER1A, FCER1G, FCGR2A, FCGR2B, FCGR3A, FCN1, FCRL3, FCRL5, FGF1, FGF7, FGFR2, FLT3, FMO1, FMO2, FMO3, FMO4, FMOD, FOLR2, FOXI1, FPR1, FRMD4B, FRY, FUT2, FUT3, GABRP, GBP4, GNLY, GPR132, GPR137B, GPR4, GPR65, GRAMD2B, GRHL1, GRHL2, GRHL3, GRIN3A, GZMH, H3-3A, HBB, HHAT, HIVEP2, HLA-DMA, HLA-DOB, HLA-DQA2, HLA-DRA, HORMAD1, HS3ST2, HSD11B1, HSPA6, HTRA4, ID4, IFI44, IGF1, IGSF9, IL10, IL10RA, IL12RB2, IL1B, IL1R2, IL2RA, IL2RB, INSR, IRF6, ISLR, ITGA6, ITGB6, IVL, JUP, KCNB2, KCNE3, KCNJ2, KCNK1, KCNN4, KCNQ3, KCTD1, KCTD12, KDR, KHDRBS3, KIAA0040, KIAA1217, KIF26B, KIFAP3, KL, KLF5, KLF6, KLHDC8A, KMO, KRT19, LAD1, LAIR1, LAMC2, LARGE2, LAX1, LDLRAD4, LGR6, LILRA3, LILRA4, LILRB2, LILRB4, LILRB5, LIPH, LITAF, LMO4, LMOD1, LPP, LRP2, LRRC1, LRRC25, LRRCC1, LRRN2, LTF, LY6D, LY6E, LYNX1, MAFB, MAL2, MAPK13, MARCHF1, MARCHF2, MARCKS, MCF2L, MESP1, MEX3A, MGAT4A, MGST3, MIA, MID2, MNDA, MPO, MPZL1, MRAS, MS4A7, MTF1, MTSS1, MXRA5, MYH9, MYLK, NCALD, NCF2, NCSTN, NEBL, NECTIN4, NET1, NFIA, NFIB, NFKBIA, NKG7, NLRP3, NOTCH3, NOX4, NPL, OAZ3, OLFM4, OLFML2B, OPTN, OSM, P2RY10, PARVG, PBX1, PBXIP1, PCDH17, PEA15, PEX13, PI15, PIGR, PIK3R1, PKP1, PLAAT1, PLCH1, PLEK, PLEKHO1, PLEKHS1, PLSCR4, PLXNA2, PNRC1, POGK, PPP1CB, PPP1R14C, PRELP, PRF1, PROM1, PRPF18, PTPN6, PTPRC, PTPRE, PYHIN1, RAB25, RAB2A, RAB40B, RAB4A, RAPGEF5, RARB, RASAL2, RASGEF1A, RASGEF1B, RASL12, RASSF2, RBP7, RC3H1, RDH10, RGMA, RGS1, RGS13, RGS16, RGS18, RGS2, RHEX, RIPK2, RNF144B, RNF19A, RSPO3, RUNX1T1, RYR1, S100A11, S100A12, S100A14, S100A8, S100A9, SACK1H, SAMD12, SBSN, SCGB1D1, SCGB2A1, SCGB2A2, SCYL3, SELE, SELL, SELP, SEMA4A, SERTAD4, SFRP2, SFT2D2, SHANK2, SHE, SHROOM3, SIGLEC9, SIRPG, SKI, SKIL, SLA, SLAMF1, SLAMF7, SLAMF8, SLC11A1, SLC12A2, SLC26A7, SLC26A9, SLC34A2, SLC35F3, SLC41A2, SLC45A4, SLC5A1, SLC8A1, SLCO2B1, SLITRK6, SLPI, SLURP1, SORBS1, SOX11, SOX4, SOX9, SPOCK2, SSR2, STK3, STK38L, STMN2, STOX2, STRN, STX6, SULF1, SUSD4, SUSD6, TAGAP, TBX19, TDRD5, TFCP2L1, TFEC, TG, TGFB3, THBS3, TINAGL1, TIPE2, TLL1, TLR5, TMEM65, TMEM71, TMEM79, TNF, TNFRSF9, TNFSF10, TNFSF13B, TNN, TP53BP2, TPD52, TPPP3, TPSAB1, TRAF3IP3, TRAM1, TREM1, TRIB1, TRIM17, TRIM2, TRIM22, TRIM69, TRPS1, TSHZ2, TSHZ3, TSPAN9, TSPYL5, UBE2W, UFC1, USP6NL, VAMP8, VGLL1, VNN2, VSIR, VTCN1, WNT4, WWC1, XCL1, XCL2, ZBTB18, ZBTB41, ZHX2, ZMYND11, ZNF436, ZNF521, ZNF532
Column: medi-95-e4321-s001.xls-Level_2-Gene

Genes (59): ACKR1, AIM2, ATP1B1, CACNA1E, CALML5, CCN4, CD244, CD84, CHI3L1, CRISPLD1, CTHRC1, DENND1B, DHTKD1, DNAJC5B, ESRRG, FCER1A, FCGR3A, FCRL3, IL10, IL2RA, IRF6, IVL, KCNQ3, KLF6, LAD1, LAMC2, LMOD1, LY6D, LY6E, MARCHF1, MID2, MNDA, NECTIN4, NET1, NLRP3, PBX1, PI15, PLXNA2, PRELP, PYHIN1, RAB25, RAB2A, RNF19A, RUNX1T1, S100A14, S100A8, S100A9, SAMD12, SELE, SKIL, SLAMF7, SLURP1, TIPE2, TMEM71, TRAF3IP3, TRAM1, TRIB1, UBE2W, ZBTB41
Column: medi-95-e4321-s001.xls-Level_3-Gene

Paper: PMC5265847 (part 3 of 3)
